Paper: PMC13780848
Source: Rummagene, which extracts columns of genes from supplementary tables. Genes are given as human symbols even where the study used another organism, and not in the table's order.

Column: media-1.csv--Gene; media-2.csv--Gene; NIHPP2026.11.03.26365785V1-supplement-1.pdf-0-Unnamed_0
Genes (5): CACNA1A, CSNK2A1, KCNQ2, SCN2A, SCN8A
